Paper: PMC13623968
Source: Rummagene, which extracts columns of genes from supplementary tables. Genes are given as human symbols even where the study used another organism, and not in the table's order.

Column: 41420_2026_3244_MOESM1_ESM.docx-0-Name
Genes (8): S100A9, S100A8, MRC1, CXCL8, TREM2, GAPDH, LTC4S, PDE9A
